Source: Rummagene, which extracts columns of genes from supplementary tables. Genes are given as human symbols even where the study used another organism, and not in the table's order.

Genes (5): CCL19, CXCL12, CXCL13, FCER2, IL16
Column: 41467_2025_63140_MOESM11_ESM.xlsx-f3f-ligand; 41467_2025_63140_MOESM11_ESM.xlsx-f3f-ligand_symbol

Genes (5): CCR7, CD4, CR2, CXCR4, CXCR5
Column: 41467_2025_63140_MOESM11_ESM.xlsx-f3f-receptor; 41467_2025_63140_MOESM11_ESM.xlsx-f3f-receptor_symbol

Genes (31): ADAM17, APP, CD2, CD28, CD4, CD44, CD5, CD79B, CD96, IFNGR1, IGF2R, IL13RA1, IL17RA, IL2RG, IL4R, ITGA4, ITGB2, LAMP1, LILRB1, MMP9, NOTCH1, PLXNB2, RTN4, SEMA4D, SORL1, TAP1, TAP2, TGFBR1, TGFBR2, TNFRSF14, TNFRSF1B
Column: 41467_2025_63140_MOESM11_ESM.xlsx-f3g-ligand

Genes (7): CD86, CXCL12, CXCR4, LYZ, PTGDS, SELL, SFRP4
Column: 41467_2025_63140_MOESM11_ESM.xlsx-f3j-Top_panel

Genes (5): CCL5, CCR7, CD27, CD28, ZAP70
Column: 41467_2025_63140_MOESM11_ESM.xlsx-f4d-gene

Genes (10): CDH3, CLDN1, DSC1, GJA1, IGF2, KLK1, KLK8, LAMA3, PROS1, PRSS3
Column: 41467_2025_63140_MOESM11_ESM.xlsx-s8a-ligand; 41467_2025_63140_MOESM11_ESM.xlsx-s8a-ligand_symbol

Genes (7): CDH3, CLDN1, DSG1, F2R, GJA1, PARD3, TYRO3
Column: 41467_2025_63140_MOESM11_ESM.xlsx-s8a-receptor; 41467_2025_63140_MOESM11_ESM.xlsx-s8a-receptor_symbol

Genes (95): A1BG, ACKR5, ADRB2, ATRN, C1R, C5AR2, CADM1, CALCRL, CD44, CD46, CDH1, COL13A1, CXADR, CXCR4, DAG1, DRD4, DSC3, DSG1, DSG2, DSG3, EGFR, ERBB2, ERBB3, F11R, F12, FCGR2A, FZD1, FZD10, FZD2, FZD3, FZD4, FZD5, FZD6, FZD7, FZD8, FZD9, GAS6, GP6, GPR84, IFNAR1, IFNAR2, IFNGR1, IGF1R, IGF2R, ITGA2, ITGA2B, ITGA3, ITGA5, ITGA9, ITGAE, ITGAV, ITGB1, ITGB2, ITGB6, ITGB7, ITGB8, LRP1, LRP5, LRP6, MC1R, MGRN1, MMP2, MUC15, MYLK, MYLK2, NETO2, NGFR, NRP2, NT5E, NTRK2, NTRK3, PDE1A, PDE1B, PDE1C, PLAUR, PLXNA1, PLXNA2, PLXNA3, PROS1, PTPRD, PTPRF, PTPRM, PTPRS, RAMP1, RAMP2, RAMP3, SDC1, SDC2, SDC3, SELP, SORT1, ST14, UNC5B, VIPR1, VSIG8
Column: 41467_2025_63140_MOESM11_ESM.xlsx-s8c_s8c-ligand

Genes (10): CD9, CEACAM6, EPCAM, ERBB2, GATA3, KRT7, KRT8, S100A14, SCD, TACSTD2
Column: 41467_2025_63140_MOESM11_ESM.xlsx-s9e-Gene

Genes (9): ACTA2, AQP1, CEACAM6, ERBB2, LUM, POSTN, SERPINA3, SFRP1, TACSTD2
Column: 41467_2025_63140_MOESM11_ESM.xlsx-s9f-Gene

Paper: PMC12391450
